Paper: PMC8536530
Gene lists read by software from the paper's tables and supplementary files (Rummagene). Names were converted to human gene symbols, whatever the organism studied; row order is not kept.

Column: main.nxml--Target
Caption: a selection of studies which have progressed to in vivo testing is shown in **Table 1**  Examples of in vivo studies conducted using nucleic acid (siRNA) to silence immunosuppressive targetsPD-L1PD-L1PD-1CTLA4CTLA4 PD-1CD73CD47CD47PD-L1IDO
Genes (5): CD274, CD47, CTLA4, IDO1, NT5E
